Paper: PMC7156481 (part 1 of 7)
Gene lists read by software from the paper's tables and supplementary files (Rummagene). Names were converted to human gene symbols, whatever the organism studied; row order is not kept.

Column: 41467_2020_15543_MOESM7_ESM.xlsx-Data_S3_TN_Th1_5d-Supplementary_Data_3_Differential_protein_expression
Caption: between resting and activated (Th0-stimulated) TN and TM (Fig. 1d, Supplementary Data 2 and **3**)  Supplementary Data 3
Genes (32): GYPC KIAA0319L CEBPB IL18R1 CYB561A3 TBX21 ATP2B4 HSPA4L AFDN ZCCHC2 KIAA2013 GLUL MYO1B CD40LG PPFIBP1 NARF KRT2 IGF2R FRMD4B GPR183 CREBRF GSDMA ANXA3 RAB29 FURIN ICOS BAK1 STAT4 ZNF768 GZMH ADAM19 SLC25A44

Column: 41467_2020_15543_MOESM7_ESM.xlsx-Data_S3_TN_Th2_5d-Supplementary_Data_3_Differential_protein_expression
Caption: between resting and activated (Th0-stimulated) TN and TM (Fig. 1d, Supplementary Data 2 and **3**)  Supplementary Data 3
Genes (285): EPSTI1 GSE1 OAS3 TRIM21 BSPRY FIRRM TRIM22 KLHL11 CMPK2 PYHIN1 TJP2 GIMAP5 PRKCA CFLAR PARP10 CD59 IFIT2 TRADD IL1RN LTB GNAI1 ALDH2 GZMB DGKA CST7 MX1 TGFBR2 HELZ2 CD69 BCL2L11 ETV6 ISG15 SMAD2 GIMAP7 TBC1D2 GIMAP1 CAMK1 MKRN1 HOPX MGST3 IFIT1 DAPP1 MAOA RAB19 NCOA2 CD2 GCH1 SLC27A2 CTH SAMD9 TCIRG1 RHBDD2 CPM TRDMT1 NAPSA DDX60 LGALS3 THBS1 CD48 LEF1 SIRT1 GSN GPR171 GIMAP4 ZC3H12D PTPRA SLC39A14 SRGN SLAMF7 DTX3L ROBO3 TMSB10 CASP10 NFIL3 IFI44L MAST4 OPLAH TRANK1 BATF3 TBX21 PLSCR1 RYBP TM7SF3 SORL1 GPT2 SLC12A6 GPRIN3 PECAM1 CDC45 SELL CEP55 SPAG1 EHD4 CCDC61 PLPP1 BCL2L14 LGALS3BP ADAM8 RNF4 APOBEC3G ADA GIMAP8 PARP9 WAS EIF2AK2 SEC61A2 RAB30 SHPK SLC26A6 DPP4 THEMIS SYNE2 PDLIM7 GALNT1 TFAP4 CCDC91 CD7 SGPL1 MPZL2 KRT14 LRRC8C MBOAT7 ARHGAP26 LMO4 CD9 CMSS1 SLFN5 HERC5 ABCD2 BCAT1 GPBP1L1 STAG3 LAMP3 ANXA3 FAS NT5C3A TMCO6 ECE1 SREBF1 CARD16 STAT3 KLHL22 CEBPG ADAM19 DDX60L MALT1 TIAM1 LMO7 RUNX2 OAS1 SYNJ2BP PITPNC1 RNF138 ANTXR2 SATB1 STAP1 RIPOR2 RERE HERC6 MX2 ITGA6 CTSB KRAS PCTP ARHGAP15 LSR ICOS MAP4K4 EIF4EBP3 IRF8 MAP6 LPIN2 SLC9A7 RIPOR1 PRKCH RASGRP1 ANXA1 STING1 IFIT3 ADARB1 FADS2 ZNF609 TIFA CTTN PSPH TDRD7 SPATS2L TIMM8B GBP4 HPSE LY75 GZMH ABAT TNFSF14 XIRP1 SCPEP1 KSR1 LGALS9 IFIT5 CALD1 IKBKE JUND TCP11L1 RIGI STAT1 TXK CD96 ABCD3 PDLIM1 LAT GBP7 NDFIP2 ITIH2 IFIH1 SPINT1 SPINT2 HABP2 LDB1 CD55 WIPF1 DNAJC12 GPR183 GNPDA1 PRG4 LIMA1 SAMD9L KRT6A SPART UBASH3A STOM GBP5 FOXP1 ADM CISD1 MYO1E SIK3 SMAD3 ARG2 STAT2 IPCEF1 RUNX1 PIK3C2G TTC39C OASL IFI30 RAB29 LAG3 EEF2K PSTPIP2 PARP14 DBN1 GLB1L2 SAMHD1 ZC3HAV1L NCOA1 OAS2 IFI16 GATA3 STX11 GIMAP6 NIPA1 PVR IFI35 TTN GBP1 GGACT IQGAP2 CLEC2B FURIN PTPRC RXRA ISG20 AUH IRF9 CD38 JAML SLC39A8 VDR ABHD6 USP18 CASP4 APOL3 TYMP CD226 ABTB3

Column: 41467_2020_15543_MOESM7_ESM.xlsx-Data_S3_TN_Th17_5d-Supplementary_Data_3_Differential_protein_expression
Caption: between resting and activated (Th0-stimulated) TN and TM (Fig. 1d, Supplementary Data 2 and **3**)  Supplementary Data 3
Genes (520): CALCOCO2 ADPRH CST7 LMO7 BASP1 HOPX DPP4 NUCB2 CD9 LIME1 ANO6 MTX3 TNFRSF25 GLB1L2 GNAI1 JUNB CD96 PIEZO1 JUN SRGN CASP1 TRAT1 PALLD ITGB7 APOBEC3G MYO1C ANXA3 KIF2A PCLAF ISG15 SETX EIF4E3 GNPTAB UCHL1 FHL3 IRAG2 MX1 MID1IP1 IQGAP2 AUH NGEF SELL IL6ST MAPRE2 FOXP4 PELI3 KLF12 SERPINA1 NT5C3A PPP1R13L RASGRP1 PTPN18 KRT2 CDKN1B RAB19 RAB11FIP5 IFITM2 IKBKE SLC39A14 DHX34 RBPJ NUDT4 IFI44L ARL8B NKAP MALT1 HDGFL3 GSTK1 ROBO3 STAT1 ITPR1 APOL3 SLC39A8 IRF7 RGCC RASGRP2 IGFLR1 ALDH2 SP140 SNX30 FURIN CENPT BLVRB MANBA ITGA4 IFI30 NCEH1 GZMH UBASH3A DENND2D SPAG1 SLC25A52 INPP4A FAH SAMD9L ST6GAL1 CTSS FNBP1L SYNE1 EPSTI1 EEF1A2 EMC9 IKZF3 GIMAP8 RIPOR2 SAMHD1 AS3MT IFIT5 NPAT PFKFB3 CYB561A3 NOVA2 SH2D1A FSD1 TRAF3IP3 SFT2D1 MAML2 RCN2 TMEM41A ATM P4HA2 ACP5 KIF1A ITGAL ATP1B1 ZNF107 PRKD2 APOB SMAD3 PSTPIP2 OTULINL GBP2 TNIK TIFA MAN1A1 CASP7 IFI44 DENND3 TMSB10 SLC3A2 ZFAND6 PTEN RDH10 EIF1AY NUB1 GIMAP6 GZMB SMTN STRIP2 PLCL1 LSR JMY SPATA2L LAMP3 AKR1C3 MYO1F NFKBID UPP1 ERAP1 SATB1 PARP10 SOS1 STX12 WIPF1 ITPKC ACSL5 MLKL CASP10 CASP9 BCL6 MCAM OPLAH KIF1B IL18R1 FADS2 CTNNB1 RIN3 ADA2 LDB1 NCOA2 LGALS3BP NDFIP2 NINJ1 HYI CD109 SDCBP FTL HAVCR2 APOBEC3D GSE1 JMJD7 DGKA MVB12A GFOD1 LMNA STAT2 SEMA7A NMI HLA-E GIMAP4 CBLB ALDH7A1 TRIM38 CASP3 BCL2L14 SCRN1 PSMB5 IRAK1 ITM2B IL2RB DIXDC1 IRF2 SIGIRR CPNE8 ACSL4 SCCPDH MX2 TNFAIP8 PRKCH IFRD1 AHCYL2 MAFK HIVEP2 DONSON BIN2 OCIAD2 CA2 IL4R SNRK INPP5F THBS1 SH2D3C BATF GBP7 GFI1 ZNF768 SNX9 DUSP4 VAT1 HAPLN3 STK17B UBA7 ARAP2 FOSL2 LGALS3 SGPL1 NQO1 HOOK2 BCL2L11 CTSL DHRS9 ARL6 CAMSAP1 ZNF395 RAB13 ARHGAP25 THEMIS IFI35 CTTN ERAP2 SEC61A2 ZHX3 LPCAT2 APOBEC3C CREM SYNGR2 LMO4 PAK4 H1-5 BLVRA CD226 PTPRF SLC7A6 NOTCH1 MLXIP TOMM6 GZMM SYTL1 CASP4 GIMAP7 PIK3CG ABCB8 VPS37B PARVB REL UBE2F CASK OSTF1 COTL1 PRF1 SMPD1 PIK3R1 LYN RAB11FIP1 STK17A CLEC2B UBE2L6 PRKCB GLS ALG12 STK10 TNFSF14 CPPED1 BAHD1 NIBAN2 DDX60 CORO2A PLP2 SLC25A4 HVCN1 NIBAN1 HELZ2 PRG4 ZNF460 RTKN PARP14 SPR PPTC7 DIP2B LAG3 PIK3CD PTK2 ITM2A CCNY AFAP1 ANKRD13A SYT11 RPS6KA5 PRKX PECR STAT4 FOSB SAMD9 CNPY4 SERPINB8 STK25 APOBEC3F CLIC4 NAMPT TTC21B OAS3 LRP1 WDFY1 DOK2 PIK3C2B LMCD1 CD247 CD4 EVL MPP1 TNFRSF8 IL7R APOBR GBP5 BCL10 ETS1 RAB23 GALNT7 AHR EBI3 ANTXR2 ATP2B4 UBALD2 CD44 RGS1 JAK2 CKMT1A KIF5C PEX5 CCDC71L ISG20 PTPRCAP USP18 PYCARD CMPK2 SPINT1 PLEC SYNE2 SLC38A5 SLC7A5 SYNGR3 POGLUT3 GLB1 CD74 ASPHD2 PSPH SNX20 CD3G IVNS1ABP ENDOD1 PFKFB4 HPSE ADD3 SOAT1 SLC43A3 MLLT11 HSPA2 WAS NCS1 VAMP5 EPPK1 INPP4B CKB NUMBL GCH1 ALCAM BACH2 ADA PHF20L1 GMFG STAP1 MFF DLGAP4 RTL8C IFT74 PVR CLSPN ITGB2 ACSS1 LSP1 UBE2J1 OAS1 KRT78 MZB1 HPCAL4 PTGFRN RUNX1 GNLY FDFT1 AMACR CD151 RASGRP4 PDLIM1 CD27 IFIT1 LGALS9 HABP4 ZBED2 TMIGD2 BATF3 TDRKH ARHGDIB LRRC58 CTSB PTPRJ CYB5R2 RAB8B NCF4 RCSD1 OPTN CD200 UTRN TNFAIP3 PRKAR1B SDHAF2 RFLNB RUNX3 MICAL2 LRRC8C DLG3 ANXA1 DOCK7 GNA11 FAM3C XAF1 SH2D2A CYLD ABTB3 OAS2 CTH EIF2AK2 PARD6B COL18A1 BCAT1 CFLAR PLAC8 S100A6 B2M NOCT PLAUR MAP1A DPCD SLAMF1 GPRIN3 ZFP36L1 AHCYL1 DNMBP NFIL3 PPP2R5B RAB38 TIPE2 CLEC2D PDE1B NCOR2 ASL CCDC6 TNIP2 LIMD2 CD38 BNIP3 BTG1 PYHIN1 ELL2 TXNDC17 TRIP10 KAT2B CRYBG1 GNG8 TLE3 RALB TRIM14 CTLA4 GBP1 CARD16 GBP4 LPIN1 PHACTR2 APBB1IP GRK3 RIGI

Column: 41467_2020_15543_MOESM7_ESM.xlsx-Data_S3_TM_Th17_5d-Supplementary_Data_3_Differential_protein_expression
Caption: between resting and activated (Th0-stimulated) TN and TM (Fig. 1d, Supplementary Data 2 and **3**)  Supplementary Data 3
Genes (416): TM7SF3 MAP3K6 CCDC71L HPSE CENPP PLXNB2 CD300A CENPX NDEL1 FDFT1 DHRS9 PITPNC1 FAM167A ATF3 IL1A MLX RGCC FAM117A SLC19A1 TMEM106C GZMA IFIT3 RDH10 NCKAP1 CD48 CASP10 SUV39H1 PLCB3 DGKQ CD226 DNAJC12 AKR1C3 FSD1 MBNL3 RFTN1 RRAS MARS2 SERPINB8 TGFBI SIRPG FAM177A1 SCARB1 IRAK1 MALT1 CD109 SPTY2D1 PDLIM5 RBPJ THEMIS SMARCA4 RUNX1 TAF4B PALLD MPP7 POLR2M SERPINB6 WNT5B ANXA4 SLC25A4 IL1R1 S100A11 SNTB1 STAP1 RIGI GCNT1 ETS2 TNFRSF25 RDX IFRD2 HELLS FOXP4 SPAG1 BATF SH2D2A MOB3A ITK TGIF1 KCNN4 CFLAR ATL1 ZC2HC1A CMIP BCL10 KDSR RHOB ST8SIA4 SNX15 PPP1R13L FAR2 UBASH3A CD151 PIK3CG MX1 CTSH SAMD9L SLC1A4 RPS6KA5 HABP4 QPCTL TYMP ACTMAP MRC2 PPP2R5B PYHIN1 GLYCTK BASP1 EHD4 CCDC61 SACK1H CAPN2 CDR2 GPR15 MVP EVI2A FHIP2B CDKN2A TNFAIP8 NFIL3 PPP1R3D DHRS3 CKB PARP12 CD70 OSBP2 TP53BP2 CD80 KIF2A MLXIP TOM1 TPRN IL3RA SPATA13 LPIN2 RGS14 ARHGEF5 CD96 ITGA3 BATF3 ETS1 EXOG ITGB7 AHCYL2 ALDH7A1 SPINT1 PLAUR GPAT3 RAB13 RXRA MAP1A STX12 JUNB BEND3 CAST ITPR1 STRIP2 PAIP1 SH2D1A PPTC7 SEMA7A PLGRKT DIP2B THADA TNFRSF8 APOL2 CTSB BAG3 WIPF1 NUCB2 STX2 NCS1 NUB1 TMOD1 CASK DENND3 RIPOR1 AFAP1 IL1R2 TOLLIP PLSCR1 TEPSIN STX3 APOBEC3C IL1RAP CNTRL SEC14L2 ALDOC ACSS1 IGSF8 LGALS1 TUBB2A PRDM1 SELENOS ADPRH IL12RB1 SNX18 MBD3 HBZ SORBS3 IRF7 PRDX1 GPATCH4 ZBED2 TRAF1 BCAR3 ATP1B1 CAMSAP1 HSPB1 FARP2 APOBEC3G MAGED2 CTNNA1 FAS MCAM DIXDC1 HMGCS1 RILPL1 PRKX GPR180 STX11 NUDT4 DHRS2 MAPK11 SLC39A14 STAT4 CYB5R2 RAB23 CLIC4 USP18 LMNA CLEC2D RBM47 PALM2AKAP2 MZB1 AAMDC PTK2 SMARCA2 ITPR2 IFIT1 SDC4 KRT1 IQGAP3 GZMM QSOX1 RBKS SCCPDH IFNG HSPA1B IL9 HMGCR TIMM8B H1-1 MAST4 TUBB3 SCD UBA7 TNIP2 STING1 DNAJC15 KLHDC7B PGM2L1 NAPSA IL32 ISG20 EIF2AK3 CXCR4 NT5C3A RIOX2 BACH2 IFIT5 AOAH FOXO1 COPZ2 REL FHL3 PABIR2 IL21 GBP5 SFN SLAMF1 AUH SERPINB1 DLG3 RAD51D NCEH1 ISG15 PRR5L PSEN1 GLS PFKFB3 CKMT1A NOTCH1 ITGA5 STK38L CARNMT1 CDKN2D DOK1 LGALS3 ITGAE GLUL SOS1 TBX21 IFT20 YIF1A BCAT1 CTNNB1 PDLIM7 CTTN CCDC102A CCL5 RHOC MSRB2 UPP1 C4orf33 MX2 SIK3 ETHE1 DECR2 ADD2 EVL DDX60L TRIP10 NCALD APOBEC3F MAML2 HERC6 SLC39A11 REEP5 PLEC S100A6 NAPRT RNF138 DAPP1 HAGH APOD CTSW HSPA2 FNBP1L RGN TOP2A RIPK3 JUN CD44 SFMBT2 N4BP1 CCDC6 INPP5F CD320 HMGN5 FBXO22 OLAH TMEM273 OCIAD2 IFIH1 CLIC5 AHR BCL2L13 CST7 CAMKK1 LGALS3BP SMAD3 IKZF1 ANKH ATP2B4 BBLN MAOA TXNIP DHX58 ADA2 CKAP4 MFSD8 TDRD7 LGALS9 RAB9A RAD18 GPHN SLC39A8 VIM CDK6 RCN2 GCLC BDH1 CASP1 PPP1R18 ADAM19 KIF5A GSTO1 ST3GAL1 MYO1C CTSL LMCD1 JMJD1C TFG LSR CORO1B GNLY TFRC GPR171 CDCA7L RBCK1 SLC4A7 NIBAN1 DDX60 GRN ACSL4 CTNND1 INPP5J GCH1 PLIN3 RTKN PSTPIP2 HPGD CDCA7 TIFA TUBB6 PLP2 SLFN5

Column: 41467_2020_15543_MOESM7_ESM.xlsx-Data_S3_TN_iTreg_5d-Supplementary_Data_3_Differential_protein_expression
Caption: between resting and activated (Th0-stimulated) TN and TM (Fig. 1d, Supplementary Data 2 and **3**)  Supplementary Data 3
Genes (326): SLC25A52 PIEZO1 REEP5 RGS1 ADA PTPRCAP SEC14L2 AFDN GFI1 MAPRE2 NOTCH1 ROBO3 LGALS3 ITIH3 LPCAT2 PLP2 PDCD1 PPP1R2 NFIL3 CLN5 SLC44A1 INPP5F IKZF3 KRT10 RAB38 CBLB CREG1 SCARB1 SEMA7A CLIC4 ATP1B1 TRIP10 LRRC58 CCDC88A NOPCHAP1 UPP1 GC PTGFRN MVB12A GRK3 PTK2 STK17A CPD RGCC PLEC PPP1R18 TNFSF14 APOBEC3G SLAMF7 TAX1BP3 ETS1 CASP9 CYB5R2 SNX20 PLCL1 BCL10 SMAD3 THEMIS IGF2R PVR UCHL1 PDIA6 FBXO21 ANXA1 RUNX1 APOBEC3C CTSS GPRIN3 SIGIRR SH2D3C CORO2A TNFAIP8 CFLAR SLC39A14 ZNF121 CLEC2B GZMM GIMAP4 RAB23 ALCAM PLD3 CA2 HIF1A S100A11 CAPG PGM2L1 PLCB3 GSTO1 HOPX TOMM7 BASP1 RIPOR2 ATP2B4 AK5 PACSIN2 GK FNBP1L AHCYL2 DDX60 CORO1C ACP5 STOM TUBA1A TMIGD2 FADS2 GLUL CARD16 KHK PLAC8 EFHD1 CSNK1G3 OCIAD2 SATB1 IL32 FHOD1 TGFBR1 CD200 ABTB3 IRAG2 MYO1C CAPN2 ITGB1 TJP2 C4BPA MAP3K2 UBE2J2 CTSH CEBPG FLNA TYMP NIN FOXP1 NELL2 SNTB1 MYO1D PELI3 DHRS9 DDX60L SAMD9L CAMSAP1 LAT GIMAP8 TMOD2 SIVA1 RGS14 TFEB TUBB6 AKR1C3 FSD1 UBE2J1 DCAF16 BPGM ABCD2 ACTN4 CDC20 CD38 FDFT1 CSGALNACT2 FKBP11 RPS6KA5 LGALS1 ARSA SYTL3 IL6ST DNAJC12 DLGAP4 MCAM GZMB PCLAF SIRT1 IRF8 RBPJ CTSL SESN2 NCEH1 MYADM CTTN FTL CEP44 KLHL36 IL1RN SLC1A4 SLC38A2 HPSE MYO1F CD82 CD109 COPRS FHL3 DOK1 APOE LSR MALT1 MID1IP1 LMNA SERPINF2 IL18R1 CCL5 MZB1 APH1A DPP4 CRIP1 CYBA NCOA2 SLC25A13 C3 IGSF8 CEBPB APOBEC3D TMEM243 DIXDC1 CD7 ADPRH ARRB1 PHYH THUMPD2 TRAF4 ZSCAN26 CD69 ITIH2 PPP1R13L SPINT1 XIRP1 PIK3CG FOXO1 GNLY JUN SH2D1A TMEM65 VIM APOBEC3F SPAG1 UBALD2 ETV6 DUSP4 RASAL1 HSPA2 GZMH ASB6 FOXP3 HSPB1 FLI1 GPBP1L1 GBP5 MAPKAPK5 TNFRSF18 SMARCA2 TDRKH IFIT3 DMTN BACH2 DEGS1 IL4I1 ALDH7A1 AUH BATF3 LCP2 AFAP1 HERC5 GNAI1 APOB HABP2 IFI30 EVL STAG3 SLC9A7 MPO CD151 PAK1 GOPC KBTBD3 CTSB JAK2 KLHL1 RAB13 CCND3 UBASH3A AGO3 FTH1 OS9 ZBED2 LMCD1 PLK1 CCR4 DLG3 PRF1 FGGY CDV3 GRAP2 RASGRP2 STRIP2 MTX3 PALLD CHPF2 DIP2B TMEM106B CXCR3 DDB2 KLHL6 SRGN ACSL4 FUT8 ITPR2 VTN RDX SHC1 PTCD1 MAST4 ITM2B RASGRP4 RTKN LGALS9 NR4A3 IFIT1 PDLIM1 GIMAP6 MLXIP CD9 TNFRSF25 ADD2 LMO7 KRT2 MAP1A GLB1 DDHD1 IVNS1ABP

Column: 41467_2020_15543_MOESM7_ESM.xlsx-Data_S3_TM_iTreg_5d-Supplementary_Data_3_Differential_protein_expression
Caption: between resting and activated (Th0-stimulated) TN and TM (Fig. 1d, Supplementary Data 2 and **3**)  Supplementary Data 3
Genes (425): SDC4 CTSB CTSZ RAB23 SEC14L2 HIP1R TOLLIP GSTO1 USP18 DNAJC15 SMAD3 CRADD ISG15 IGSF8 SAMSN1 TXNIP YIF1A OCIAD2 SIRT1 SOAT1 CD48 MLX CXCR4 MLXIP IL1A STX3 ZFP92 DOP1B NIBAN1 SLAMF1 RORC ANXA4 FOXP4 DIXDC1 STAT4 MCTP2 POLR3G CMPK2 KIAA1671 ANKH TRIP10 AKAP12 MB21D2 FLNA BDH1 PIK3CG PVR BCAR3 RGS14 GPAT3 ST8SIA4 GPR180 DGKQ DDX60L ACSL4 FNIP1 IFIT2 FDFT1 MYO1C TPSB2 STAT2 RDX RAB30 GLYCTK DIP2B CTSL CTNNB1 LAP3 RBCK1 SGPL1 MGST3 SCML2 FOXP1 BASP1 HPGD HPSE ADD2 CKAP4 NCS1 BACH2 TIMM8B TFRC MAN1C1 DHCR7 FNBP1L PPP1R13L GRN DHX58 CLIC5 TFG RRAS FERMT2 SIK3 CLIC4 SAMD9L S100A6 RTKN ATP1B1 BBLN FAM167A STAP1 TRIM14 ITGB7 EHD4 PPTC7 IL9 SEMA7A PDLIM5 DLG3 SP110 ATL1 TIFA SYNGR2 ALCAM THEMIS GOLM1 JUN SLC1A4 OPTN DDX60 RILPL1 IFIT3 HMGCS1 PHF11 HYAL3 MAPK11 CD151 CYP51A1 TRIM21 CTNNA1 FAS HMGN5 NDEL1 SFN LGMN STK38L REEP3 CAPG HIP1 GPR84 MYO1D RXRA CD82 GZMM MALT1 GRAP2 PRDM1 TUBB2A FKBP11 S100A11 CD109 LGALS3BP ITPR2 SLFN5 TRIM8 PLP2 MVP CASP9 ZFYVE26 SELENOS HLA-F DTX3L LACTB IKZF1 CDYL2 PRKCD STAG3 CD99L2 RBM47 APOD MPP7 ETS1 TWSG1 TUBB3 LGALS3 AOAH HELZ2 TRIOBP ISG20 VIM ITGA1 OPLAH HSPA2 IL12RB1 CXCR3 PKIA FHL3 AKT3 HBZ TMEM63B ZC2HC1A ALDH7A1 CCR7 MRC2 LGALS9 IL1RAP INPP5F HMGCR NUB1 CDKN2D PARP10 FURIN TMEM106C ZSCAN21 DHRS9 APOBEC3G ETS2 HAGH APOBEC3C HERC6 CHCHD7 SMARCA4 AFAP1 OLAH MAST4 SH2D1A POLE2 PFKFB3 CFLAR XAF1 RIGI NCALD NFIL3 EEA1 CD7 SERPINB8 PLSCR1 FOSL1 TRAF1 ALDOC IFIT5 NT5C3A ARHGEF5 LMNA NQO1 APOBEC3D NOTCH1 OSBP2 TYMP LPIN2 BCL2L14 PLXNB2 CD200 SMARCA2 SYTL2 EXTL2 COPZ2 TGFBI GLDC RBKS AUH IL3RA RAB13 RGCC SLC39A10 SQOR STING1 PTK2 GNLY EVL RIPK3 CAMSAP1 GBP5 ECE1 H1-0 PLGRKT TNIP2 SLC4A7 KCNN4 MT-ND3 SFMBT2 REL DAPP1 AHCYL2 APOL2 N4BP1 AHR SAMD9 TRAF6 GATA3 UBASH3A DENND3 LGALS1 HSPA1B CYB5A KCNA3 CASK ADPRH NAPSA H1-1 ENOSF1 PARP12 CKMT1A TNFAIP8 PRR5L DNAJC12 SIPA1L3 IL18R1 TRMT10A FARP2 CASP7 IQGAP3 AAMDC REEP5 BCL10 CORO1B IFIH1 TOP2A IRF7 CD80 MT2A SUV39H1 CPNE8 ZBTB32 SYP TRIM22 KIF2A IL15RA COX18 LMCD1 DNAJC30 MX1 NUCB2 ZFYVE19 SLC19A1 IL1R1 CAST SPATA2 JAML TDRD7 CD44 FADS2 HSPB1 HLA-DQA2 ALKBH2 NUDT4 RPS6KA5 IKZF4 PRDX1 AKR1C3 PGM2L1 KLHDC7B HELLS EXOG UBA7 TUBB6 GPR171 SIRPG TRANK1 TFEB ATXN1L RUNX1 SPINT1 RASSF1 TP53BP2 TNK2 ACOT4 MX2 MFN1 RHOB UPP1 SNX18 FOXN3 CTNND1 PLA2G4A IFIT1 SCARB1 MOB3A GZMA CTSW CST7 RAB9A RAD18 CD96 APOBEC3F C4orf33 PLAUR TMOD1 SNTB1 ITK RBPJ SCD ACP5 IL32 ETHE1 IFITM3 ITGAE RIOX2 CCL5 PDLIM7 GNA15 STRIP2 SLC39A8 SLC39A14 NINJ2 GCH1 JMJD1C MZB1 OAS3 ITGA5 PLEC SLC27A2 LSR NCEH1 KIF5A SPTY2D1 ADO RTL8C PPP1R16B GZMB VAMP5 SATB1 CYB5R2 ALDH1L2 CTTN CD70 GLUL GCNT1 GLB1 ABCG1 FOXO1 BCL2L13 ATF6B DPP4 TNFRSF25

Column: 41467_2020_15543_MOESM7_ESM.xlsx-Data_S3_TN_IFNB_5d-Supplementary_Data_3_Differential_protein_expression
Caption: between resting and activated (Th0-stimulated) TN and TM (Fig. 1d, Supplementary Data 2 and **3**)  Supplementary Data 3
Genes (261): MTMR2 ANXA3 IL16 GNA15 NADK PTGR1 TMEM165 MLXIP C1GALT1C1 PLSCR1 TMOD2 C1GALT1 COL6A3 TUBB2A XAF1 IFIT3 ANK3 ELL2 LGALS9 TESC RRM2 SERF2 CDAN1 TRANK1 H2AZ1 GBP1 H2AC21 STAG3 TDP2 ATXN7L3B CTSL LMF2 LTB MOV10 CKB MAP3K1 PLAUR USP38 HMGN5 HVCN1 EMB CAPN2 PTGFRN IFI44L ANXA2 LMCD1 SHARPIN PECR S100A10 KRT6A CD38 H1-5 TGOLN2 TNFRSF10B GLUL FBXO30 XIRP1 HLA-DRA USP1 ENDOD1 FBXO6 TMEM115 THTPA TRAF4 SPATS2L PFKFB3 PPP2R1B C9orf40 RPS4Y1 IFIT5 FOXP3 DNAJC12 NAPA HELZ2 MZB1 ARL4A IKBKE GNPDA1 PML CREBRF FURIN SKAP2 WDFY1 RIGI ADA2 FGGY UBE2L6 EIF2AK2 SLC25A52 ADCY7 DENND1B DPH1 SRGAP2 CTSS SAMD9 LAG3 PIK3CG MYO1F ANKRD52 LAP3 TIAM1 MX1 CMPK2 PRDX2 IMPDH2 NT5DC2 HAVCR2 DPP4 SPART PKMYT1 HERC6 FAM3C BCL2L14 CTSC STAP2 PSMB6 HABP4 MAP3K5 PALLD IFI35 ZCCHC2 PARP9 SLC25A4 NUB1 TMEM106C H1-1 GZMH ANTXR2 ISG15 CMC2 FBXL18 OAS2 FSCN1 MINDY1 RASA3 ACY1 GCH1 BST2 OAT IGSF8 ARG2 PARP12 OAS3 EEF1A1 DNA2 IFIT1 FBXO22 APOL2 TDRD7 LMNA NT5C3A RNF213 TMA7 GZMB SERPINH1 BAK1 LMO4 GPR171 TTC38 MYO1C TANK TTN GPA33 KSR1 CASP4 NENF MAP1LC3B2 RPL22L1 USP18 SCARB2 CLSPN POGLUT3 CD9 GXYLT1 HELB TCP11L1 DPM3 GBA1 ATP1B1 NOVA2 MBLAC1 PYCR1 GZMA TNFRSF18 PLEC ACO1 SLC61A1 NEDD4L CCDC32 DNAJC1 ATL1 CREM CA2 ATAD2B IRAK1 STAP1 NSUN3 IFRD1 BCAP29 FCHSD2 SNX9 DDX60L TBPL1 RELCH MAML1 IFI44 LPCAT4 UBALD2 SIRT1 C4orf33 VAT1 HERC5 DDX60 HERPUD1 NDFIP1 PDIA5 FDXR CASP1 RUNX1 CASP7 ANXA1 RDH10 PNPT1 MX2 CMC1 GPR180 RAB3D CLPTM1 GNB4 AHR DTX3L ATOX1 PARP10 NMI MGAT1 PYHIN1 CARD16 CD69 OASL GCHFR SACS TNFSF10 CXCR3 LEF1 ADAM19 TYMP SP110 CD59 JAM3 C2orf69 CD226 LGALS3BP PRG4 SPATA2 H2AX SAMD9L TTC39B CMTR1 ARID3B TIMM17B DBN1

Column: 41467_2020_15543_MOESM7_ESM.xlsx-Data_S3_TM_IFNB_5d-Supplementary_Data_3_Differential_protein_expression
Caption: between resting and activated (Th0-stimulated) TN and TM (Fig. 1d, Supplementary Data 2 and **3**)  Supplementary Data 3
Genes (50): IFIT1 PPTC7 LMCD1 LAG3 ABCG1 USP20 MX1 TBC1D1 PYHIN1 XAF1 OAS3 HERC6 IFIT3 IFIT5 HSPA4L MX2 DHRS2 TYMP PML RXRA SAMD9L C1GALT1 LGALS9 LAP3 HLA-DQB1 CMPK2 HPGD PPID DHRS3 MT2A IFI44L OAS2 ACY1 MT1E USP18 ARL4A ISG15 RIGI ACO1 OLAH PLSCR1 ATL1 TMEM62 HYAL3 ITGB7 AACS SNX30 NT5C3A BCL2L14 PALLD

Column: 41467_2020_15543_MOESM7_ESM.xlsx-Data_S3_TN_iTreg_vs_Th17_5d-Supplementary_Data_3_Differential_protein_expression
Caption: between resting and activated (Th0-stimulated) TN and TM (Fig. 1d, Supplementary Data 2 and **3**)  Supplementary Data 3
Genes (447): BLVRA SIVA1 HOPX EEF1A2 ANXA3 ITGA4 CXCR3 RAB19 IKBKE SIRT1 TIFA SLC7A5 HERC6 PALLD SNX4 SYNE2 PPP2R5B MRGBP LDB1 CHCHD7 KMT5C ALDH4A1 SELL SYTL1 IFIT5 PDE3B CCR4 RAB11FIP5 FOXP3 AFDN PAK4 KLHL22 IL7R TNFRSF10B SFMBT1 HABP4 FUT8 PSME1 GATA3 TOMM6 HVCN1 ERAP2 APOL3 NMI ABHD15 TUBE1 FURIN DPCD IL12RB1 BCAT1 SDHAF2 NMT2 ITGAL B4GAT1 CA2 GSTT1 EBI3 SERPINA1 MAFK CD27 MPZL2 WDFY1 EXD2 SLC38A2 GBP4 S100A12 RGS1 SNX9 IFITM2 SLFN5 GNG8 GLUL PARP4 IL1RN PTPN18 CD7 HSH2D CPOX NINJ1 NT5C3A LTB CYLD SLC1A4 SYTL3 R3HDM4 PARP10 TNFRSF8 IGFLR1 UBA7 TSPYL2 HAX1 SLC27A2 PPP3CA VIM GSN LYSMD3 LMCD1 BCL3 ITIH3 RAB8B CCDC71L RIN3 SEMA4D COL18A1 XIRP1 AK6 SNTB1 TUBA1A SERINC1 GC FBXW9 EIF4E3 S100A10 RASGRP1 DHTKD1 ZSCAN26 CORO1C IL4R CRIP1 QPCTL CASP3 LGALS3BP TMOD2 CAPN2 NIBAN2 PEX5 ANXA2 TMSB10 SAMD9 ABCD2 UPF3A PARP12 IFI44 GK GBP5 LGALS9 ACAP2 FYRD1 GLB1L2 GBP7 SLC2A3 ABCA13 AHNAK PZP BCL2L14 MX1 TMEM65 BPGM RCN2 SORL1 CTH DHRS9 GLIPR1 MICAL2 FERMT2 MX2 KBTBD3 LXN KLHL7 MTMR4 WIPF1 CKB DONSON OS9 KIF5C PLAUR HDHD5 SLC39A8 ARHGAP18 KPNA2 TYMP SYNE1 RDX KSR1 DPH1 HABP2 ARL8B ACVR1 FTL PARP9 PSME4 IRAK1 LGALS3 PRAG1 DHX34 THEMIS PPP1R21 ENDOD1 STAT1 HYCC1 ELL2 OAT CTSH ASB6 LPCAT2 PRKX NEK7 RFLNB OPLAH GZMB UTRN STX12 CASK SERPINA7 IFI35 CD96 IL2RB BLVRB STAP1 JMY SLAMF7 HAVCR2 PLSCR1 LYN IRF8 UCK2 SERPINF1 CENPV SATB1 SPINT1 NQO1 CTSL FOXP4 YRDC ITIH2 DHX58 FGGY CAPG BATF3 SSNA1 GMFG BASP1 CD38 NCF4 PARP14 NUB1 SP140 C4orf33 SH3KBP1 ITPR1 ISG20 ITGB7 PTPRF ANTXR2 TRAF3IP3 POGLUT3 STAT4 PIK3C2B RIGI UEVLD KLHL11 FSCN1 TMEM41A NKAP NGDN ANKRD26 CD226 PPP2CB S100A6 ARHGDIB PFKFB3 APOBEC3G BST2 RIT1 LRRC8C HYI TRIM21 MLLT11 CASP1 RUNX1 P4HA2 SLAMF1 PRG4 PIK3CG CD84 PAK1 ISG15 TIAM1 PSME2 NUCB2 YBX3 ADD2 PLPP1 LRRC8D NCOR2 PPP1R18 ARID5B ZFAND6 SLC12A2 PLD3 USP18 GZMM SLC9A7 IFIT1 CCL5 DBN1 UBASH3A DNAJC12 TGFB1 LPIN1 PEX10 EFHD1 SESN2 OAS2 IFIT3 VAMP5 EIF2AK2 DDX60 NT5C2 MAP1LC3B2 COTL1 CASP10 IRS2 PTMS PGM2L1 BORCS8 TRIT1 RPL22L1 MROH5 PAG1 NAMPT SOS1 IFI44L SRXN1 ATM SNX30 EPSTI1 VTN TOMM40 XAF1 GSE1 SEC24A TRANK1 GRAP2 GNA15 NDUFAF6 CMPK2 APH1A DDX60L LIMD2 ITPKC DENND3 CASP7 UBE2L6 RSAD1 SEC14L2 MFF STOM CTLA4 DYNLT3 LAMP3 BATF TNFAIP3 STAT2 OAS3 BCS1L GRPEL2 ARRB1 ARG2 WAS PRKCB FERRY3 SH2D1A SEC61B APOE AKT3 FBXO6 ATP6V0A1 HPDL PHF8 ANKRD44 DNAJA4 RIPOR1 LCP2 ZNF107 NUDT6 ST6GAL1 APBB1IP TJP2 RALB GCH1 HERPUD1 NELL2 AMBP ASL FOSL2 OAS1 PHACTR2 CREG1 PLG C4BPA KLHL18 CD247 CRYBG1 JUNB ANPEP SOS2 CKMT1A THBS1 FOXP1 BCL6 CD274 C3 SBNO2 HELZ2 PYCARD DTX3L SLC25A4 SEC61A2 SH3BGRL3 NR4A3 LAG3 MCAM TOMM7 HOOK2 KBTBD11 GBP1 IFIH1 CD82 ACTN1 AGFG2 HIF1A CLSPN RGS10 RTKN TOMM22 ADAM8 AMACR PANX1 MYO1E SPATA2L LAP3 COL6A1 MLF2 PLK1 UQCR11 SAMD9L CPD HBEGF ALOX5AP TRIM14 HSPB1 PSTPIP2 SP110 PYHIN1 APOBR FLNA

Column: 41467_2020_15543_MOESM9_ESM.xlsx-Data_S5_TN_signatures-Unnamed_1
Caption: In TN we identified 10**5**  Supplementary Data 5
Genes (105): MX1 RIGI BCAT1 POGLUT3 SIRT1 GIMAP7 CD96 RSAD2 FOXP3 PPFIBP1 HERC5 CAMK1 PGM2L1 VIM ANXA1 GATA3 IFIT5 PLSCR1 CLEC2B OAS3 S100A6 GZMB XAF1 RASGRP4 SERPINA1 SLC25A44 MCAM MAOA LAMP3 RUNX2 DDX60L SPATS2L AUH BASP1 DDX60 ENDOD1 PDLIM1 SPINT1 CTSC CD38 MYO1F CASK HMGN5 GBP4 PECAM1 CASP4 LGALS3 VPS37B SCARB2 GBP1 LGALS3BP HAVCR2 MRPS26 IL1RN STAP1 RGS1 NFIL3 SMAD2 OAS2 USP18 HELZ2 IFI44 RGCC CD226 SAMD9L GZMK SCPEP1 SLC39A8 TRANK1 RUNX1 IFIT1 PYHIN1 SPINT2 CA2 MX2 PRF1 TNFRSF8 TBX21 IFIT3 SAMD9 APOE DNAJC12 WDFY1 RRS1 CEP55 ANXA3 CDC45 GZMA PALLD THBS1 LMCD1 CMPK2 CASP1 CCL5 MZB1 PRG4 LIMA1 PIK3C2B ANO6 IFI44L NELL2 BLVRB RXRA MBOAT7 PSTPIP2

Column: 41467_2020_15543_MOESM9_ESM.xlsx-Data_S5_TM_signatures-Unnamed_1
Caption: In TN we identified 10**5**  Supplementary Data 5
Genes (162): CAMSAP1 ANXA4 S100A6 AHR PLEC LSR CCL5 LMNA CLIC5 CAPG BATF3 UPP1 CTTN PRKCD EVL SEC14L2 SIRPG TYMP ATP6V0A2 ANKH SPR IFNG STAT4 SNTB1 CCR7 FOXP4 REL TNIP2 ITGA3 VIM NCKAP1 S100A11 RDX EHD4 SPATS2L GLB1 ACSL4 APOBEC3D RAB13 HERC6 DAPP1 MYO1C NUB1 CCDC71L TRAF1 SMARCA2 TIMP1 BCAT1 MAN1C1 MAST4 DIXDC1 TUBB3 SYNGR2 CXCR4 CDKN2D BCL2L13 FHL3 SERPINB8 TTC7A AHCYL2 S100P RBPJ DENND3 ANXA2 PRDX1 RGCC ADPRH APOBEC3C PKIA PLSCR1 TRAF6 DOK1 CD109 FOXP1 TNFAIP8 RAB9A LPIN2 PLGRKT ZFYVE19 QSOX1 SLC4A7 ARHGEF5 MAML2 SIK3 CKB TNFRSF8 ECE1 CD200 ITPR2 PFKFB3 RRAS STK3 BASP1 SGPL1 PVR NAPSA BACH2 TDRD7 MT2A ITK CFLAR TUBB6 DIP2B NCS1 CTSZ ALDOC STING1 LMCD1 SEMA7A SRC CD38 CD151 DHRS9 SLC15A4 CYFIP1 NCEH1 MCAM SLAMF1 ALDH7A1 LGALS1 STRIP2 PDLIM5 MPP7 NUDT4 FOXO1 PTK2 RASGRP4 NOTCH1 CKAP4 ETHE1 RUNX1 PDLIM7 CTSL MALT1 ATP6V1D GZMB RAB23 GSTO1 HSPA2 MYO1D STK38L SNX30 ISG20 CTSC ITGA5 AAMDC CMPK2 TNFSF14 APOBEC3F ITGB7 PPP1R13L CD70 TRIP10 MYADM LGALS3 ZBED2 CTNNA1 PGM2L1 AFAP1 APOBEC3G OCIAD2 PRG4

Column: 41467_2020_15543_MOESM12_ESM.xlsx-Data_S8_effectorness_genes-Supplementary_Data_8_Effectorness_dependent_genes
Caption: effectorness (estimated FDR-corrected p value for β < 0.05, see Methods and Supplementary Data **8**)  Supplementary Data 8
Genes (206): DHRS2 GLUL BHLHE40 CA2 EPAS1 CTLA4 BTG2 CCL20 CALHM6 LGALS1 IFI27 G0S2 STAG3 SPINK2 LGMN FUT7 CYSLTR1 OASL H1-0 CXCR3 BCL2L11 LRRC28 STING1 PLAC8 TMPRSS6 MT3 HES4 GNPTAB HSPA1B ETS2 HILPDA CCR7 CCL4 HMMR MYC ISG15 ZBTB32 IL4I1 IER3 CST7 CYP1B1 AQP3 CAVIN3 CITED2 PRG4 APOD RGS2 CLEC2B CCNB2 CXCR4 PTGER4 TNFRSF18 GZMH INPP5F CTSW ANXA1 PTGIR ZFP36 DLGAP5 IL1R1 TIMP1 TNFRSF9 PTGER2 CTSH FRMD4B IGFBP6 HERC5 DUSP6 H2AC20 CKS2 TNF DNAJB1 SERPINH1 DRC9 LMNA MKI67 CCL3 SESN3 MXD1 IFIT1 TNFSF13B FBXO32 ERN1 RRS1 CD69 CCL17 CCL5 ID2 GZMB RPLP0 IFIT2 CCNB1 BIRC3 HLA-DQA1 NAPSA IFIT3 HOPX IL23A DNAJC12 CSF1 PALLD TNFSF10 PLIN2 FOXP3 IL2 MDK ARG2 DUSP2 REL ATP1B1 GZMA HLA-DRA ZC3HAV1 ASPM RTKN2 DUSP4 RAB13 CARD16 ACTB ADM IL7R CD9 IFNG LAYN OSM PHLDA1 PLK1 RSAD2 GADD45A HLA-DRB5 HSPA5 IRF8 CXCR6 PMAIP1 IL1RN IL1R2 GNLY CXCL10 TOP2A ETV7 CENPE RGS16 LMCD1 MZB1 TNFSF14 CD70 LAG3 CD40LG NRN1 ATF3 CTSL SPRY1 CDKN1A TIGIT PLAUR NSG1 IGFBP2 TPRG1 TNFRSF4 CALD1 LTA TAGAP HSPA1A CENPF TNFRSF1B AURKA MAGEH1 HLA-DPB1 PLAAT4 SOD2 UBE2C NKG7 OTUD1 HARS1 NMB GNG8 H1-1 PRDM1 TMEM273 RGS1 MT1E H1-3 BATF3 ANKRD37 H1-5 PIF1 ID3 COXFA4L3 HLA-DRB1 CSF2 NFKBIA GLB1 AKAP12 LIF DUSP5 GADD45G IL9 PASK FTH1 BCL2A1 IFITM3 PRF1 IFNL1 H1-4 GADD45B SLC4A7

Column: 41467_2020_15543_MOESM12_ESM.xlsx-Data_S8_model_coefficients-Supplementary_Data_8_Effectorness_dependent_genes
Caption: effectorness (estimated FDR-corrected p value for β < 0.05, see Methods and Supplementary Data **8**)  Supplementary Data 8
Genes (206): DNAJC12 GZMA OSM ADM NMB MYC BHLHE40 GZMB IFNG LGMN H2AC20 CCL20 TMPRSS6 TNFRSF4 PLAAT4 CD9 INPP5F SERPINH1 ETS2 PTGER4 DUSP4 CDKN1A CCL3 FOXP3 SPINK2 IL9 PLAUR LTA CTSH HLA-DPB1 GADD45B TNFSF10 CYP1B1 MDK CCL5 BCL2A1 HILPDA IL7R CTLA4 NSG1 MT1E HERC5 SOD2 PTGER2 MT3 TMEM273 FBXO32 FTH1 TNFRSF1B CSF1 CCNB2 IFIT1 EPAS1 RTKN2 HLA-DRB1 PRDM1 IL1R1 ETV7 PLIN2 PIF1 MAGEH1 TPRG1 RSAD2 LAG3 CD70 CITED2 GLUL H1-0 DUSP2 PASK DLGAP5 PHLDA1 LMNA NRN1 TNFSF14 ZBTB32 PLAC8 CD69 TAGAP LRRC28 SLC4A7 PALLD IFITM3 IRF8 ARG2 NFKBIA UBE2C CARD16 ATP1B1 HES4 IFNL1 LIF CTSW IGFBP2 RGS1 LMCD1 CKS2 PLK1 AURKA CENPF HSPA5 CALD1 RGS16 CXCR6 H1-5 MXD1 CXCR4 GZMH NAPSA TIMP1 ID2 IL4I1 LAYN MKI67 TNF FUT7 STING1 FRMD4B CENPE IER3 DRC9 CXCL10 DHRS2 CXCR3 CDC20 CTSL ASPM ERN1 ATF3 DNAJB1 GNLY DUSP6 CAVIN3 CENPA STAG3 CLEC2B GLB1 ANKRD37 GADD45A APOD IL2 REL HMMR ISG15 BCL2L11 CST7 ZC3HAV1 IFI27 OASL CALHM6 RRS1 IFIT3 CD40LG CCR7 PRF1 IL1R2 HSPA1B H1-4 BTG2 HLA-DRA TOP2A ZFP36 ANXA1 GNPTAB SPRY1 RGS2 TNFRSF9 BIRC3 DUSP5 CSF2 H1-3 COXFA4L3 TIGIT BATF3 AQP3 ID3 HLA-DQA1 RPLP0 CCNB1 NKG7 HARS1 HOPX MZB1 G0S2 GNG8 IL23A PTGIR CYSLTR1 CCL4 ACTB OTUD1 RAB13 HLA-DRB5 AKAP12 TNFSF13B HSPA1A H1-1 CA2 PMAIP1 IL1RN LGALS1 SESN3 TNFRSF18 IFIT2 GADD45G PRG4

Column: 41467_2020_15543_MOESM12_ESM.xlsx-Data_S8_large_effects-Unnamed_1
Caption: effectorness (estimated FDR-corrected p value for β < 0.05, see Methods and Supplementary Data **8**)  Supplementary Data 8
Genes (58): GNLY CCL4 ADM LGMN NFKBIA RPLP0 GZMH COXFA4L3 SESN3 IFIT2 CXCL10 CTSW CYSLTR1 EPAS1 ACTB DUSP2 DRC9 IL9 TMEM273 CCL3 ARG2 IL2 LMNA IFIT1 ETS2 PLAAT4 PLAC8 IFNG HLA-DRB1 HILPDA TIMP1 CCL20 GZMB HSPA5 IFIT3 HLA-DQA1 TNFSF10 IFNL1 FTH1 HLA-DPB1 TNFRSF4 IFI27 RRS1 PTGER2 CCL5 CXCR6 ISG15 GLUL GZMA STING1 HERC5 HOPX TNFRSF18 HLA-DRA BATF3 NKG7 CSF2 CCR7
